Paper: PMC9091212
Gene lists read by software from the paper's tables and supplementary files (Rummagene). Names were converted to human gene symbols, whatever the organism studied; row order is not kept.

Column: 41467_2022_30105_MOESM3_ESM.xlsx-Sheet1-Unnamed_1
Caption: 3d–f. Next, we performed reverse-phase protein array (RPPA) to profile protein expression changes in MDA-MB-23**1**  Supplementary Data1
Genes (197): ABL1, ACTB, ACVRL1, AKT1, AKT1S1, AKT2, ANXA7, ARAF, ARID1A, ATG3, ATG4B, ATG5, ATG7, ATM, ATR, ATRX, AXL, BABAM1, BAD, BAX, BCL2A1, BCL2L11, BECN1, BIRC3, BRAF, BRD4, CA9, CASP3, CASP8, CAV1, CCNE1, CD274, CD38, CD4, CD44, CDC25C, CDC6, CDH1, CDH2, CDH3, CDKN1B, CDKN2A, CDT1, CHEK1, CHEK2, CIITA, COL6A1, COPS5, COX4I1, DAPK2, DDR1, DIABLO, DLAT, DNM1L, DNMT1, DPP4, DUSP6, E2F1, EEF2K, EIF4E, EIF4G1, ELK1, ENO1, ENO2, ERBB2, ERBB3, ERCC4, ERRFI1, FGF2, G6PD, GATA3, GATA6, GLI1, GLS, GRB7, GYS1, H2AX, HIF1A, HK1, HSBP1, HSPA9, HUWE1, IGFBP2, IGFBP3, INPP4B, IRF1, IRS2, ITGA2, JAK2, KDR, KRT19, L1CAM, LAD1, LDHA, MAP2K2, MAPK14, MAPK9, MAPT, MDM2, MET, MFN1, MFN2, MITF, MLH1, MMP14, MSH2, MSH6, MT-CO1, MTSS1, MUC1, MYH11, MYH9, NAPSA, NDUFB4, NF2, NFE2L2, NOTCH1, NQO1, NR2F2, PAK4, PARG, PCNA, PDCD1, PDHA1, PDPK1, PEA15, PGR, PHLPP1, PKM, PMS2, POLG, PREX1, PRKAA2, PRKAR1A, PRKCA, PTCH1, PTEN, PTK2, PTK2B, PTPN12, PTPRC, PXN, PYGM, RAB25, RAD23A, RAD50, RBBP8, RELA, RHEB, RICTOR, RIPK3, RPA2, RPS6KB1, RRM1, S100A4, SCD, SDHA, SFRP1, SHC1, SLC16A3, SMAD3, SMAD4, SOD1, SOD2, SOX2, SRC, STAT3, STAT5A, STING1, STMN1, TGM2, TNFRSF12A, TP53BP1, TRIM25, TRIP13, TSC1, TSC2, TUFM, TWIST1, TYRO3, UBAC1, ULK1, UQCRC2, UVRAG, VCL, VDAC1, VTCN1, WEE1, WIPI2, XBP1, XPA, XRCC1, YAP1, YWHAB, YWHAE, YWHAZ, ZAP70

Column: 41467_2022_30105_MOESM3_ESM.xlsx-Sheet1-Unnamed_4
Caption: 3d–f. Next, we performed reverse-phase protein array (RPPA) to profile protein expression changes in MDA-MB-23**1**  Supplementary Data1
Genes (167): ABL1, ACSL1, ADAR, AKT2, AMBRA1, ANXA1, AR, ARHGAP45, ASNS, ATP5F1A, ATP5PD, ATR, AURKA, AURKB, BAK1, BAP1, BBC3, BCL2, BCL2L1, BID, BRAF, CASP7, CASP8, CCNB1, CCND1, CCND3, CD276, CD86, CDK1, CDKN1A, CDKN1B, CHEK1, CHEK2, CLDN7, COG3, CREB1, CSK, CTNNB1, DAPK1, DDB1, DUSP4, DVL3, EEF2, EGFR, EIF4E, EIF4EBP1, ENY2, EPHA2, EPPK1, ERBB2, ERCC1, ERCC5, ESR1, ESRRA, ETS1, FASN, FN1, FOXM1, FOXO3, FRS2, GAB2, GAPDH, GCLC, GCLM, GJA1, GLI3, GLUD1, GSK3B, GYS1, GZMB, H2BC3, H3-4, H3C1, HES1, HK2, HLA-DRA, HSBP1, HSPA1A, HSPA5, HSPD1, IDO1, IGF1R, IL6, INSR, IRS1, ITGB1, JAG1, JUN, KAT2A, KIT, LCK, LIG4, LRP6, MAP2K1, MAPK7, MAPK8, MCL1, MIF, MKNK1, MLANA, MLKL, MMP2, MR1, MRAP, MS4A1, MSI2, MTOR, MYC, NDRG1, NKX2-1, NOTCH3, NRAS, NRG1, PAICS, PAK1, PARK7, PARP1, PDCD4, PECAM1, PHGDH, PIK3CA, PIK3R1, PKMYT1, PLCG2, PLK1, POU5F1, PPIF, PRKCD, PTGS2, PTK2, PTPN11, PYGB, RAD51, RAF1, RB1, RBM15, RPA2, RPS6, RPS6KB1, RPTOR, RRM2, SDHB, SERPINE1, SETD2, SLC1A5, SLFN11, SMAD1, SNAI1, SRC, SRSF1, STAT3, SYK, TFAM, TFRC, TIGAR, TP53, TRAP1, TRIM28, UBQLN4, VASP, VAV1, WEE1, WIPI1, WWTR1, XIAP, YAP1, YBX1

Column: 41467_2022_30105_MOESM4_ESM.xlsx-common_Pol2_peaks_WT-Unnamed_20
Caption: β3 can facilitate FAK autophosphorylation at tyrosine 397, which increases the catalytic activity of FAK**2**  Supplementary Data 2
Genes (379): ABCB6, ABHD12, ABR, ABTB2, ACTN1, ADAMTS1, ADAT1, ADM, AFG3L2, AGPAT1, AHCTF1, AHCY, AIF1L, AKAP8, AKAP8L, AMD1, ANKLE2, ANKRD13C, ANP32E, ANXA6, APEH, AQR, ARC, ARHGEF17, ARHGEF2, ARL16, ARMC6, ASF1B, ATAD2, ATOX1, ATP11B, ATP5F1B, ATR, AXIN1, BAG3, BAX, BCL2L12, C10orf143, C11orf65, C2orf69, CAMK1, CAPRIN1, CCDC136, CCL24, CCNQ, CCT6A, CDH1, CDK10, CFAP68, CHERP, CHMP4A, CHORDC1, CHSY1, CHSY3, CIAPIN1, CIDEA, CKAP2, CLDND1, CLIP1, CMBL, CMTM7, CNN2, COMMD6, CORO7, COX18, COX7A2L, CPEB3, CPLANE1, CRLF3, CRYL1, CSHL1, CTBP1, CTNNA1, CXCR5, CYB5R5, CYP1B1, CYP20A1, CYP24A1, CYSLTR2, DAG1, DBX1, DCAKD, DDX5, DGKH, DLX3, DNAJB1, DPP10, DSP, DST, DTL, DUS2, DYRK2, EDC4, EED, EEF1D, EFNB2, EIF2D, EIF3A, EIF3E, ELL2, ELOVL5, ENO1, ENOSF1, EP400, EPCAM, EPHB2, EPOP, ERI2, ESD, EXOSC5, EXT1, FAM20B, FAM216A, FAM228B, FAM53C, FBXL6, FBXW5, FBXW9, FEZ1, FJX1, FKBP15, FKBP1A, FLCN, FNBP1, FNIP1, FZD8, GCH1, GCLM, GEMIN7, GGNBP2, GPR108, GRIK4, GRIP2, GRK4, GRK7, GTF2A1, GTF2B, HAUS4, HBEGF, HES4, HEXB, HMGCS1, HNRNPC, HNRNPF, HPGDS, HPS4, HRH1, HSP90AA1, HSPA1L, HSPA4L, HSPA8, HSPH1, HTR5A, HYOU1, ID3, IFRD2, IFT54, IL6ST, INPP5K, INTS6, ISCU, ITGB1, ITGB1BP1, ITPRIP, JRK, JUN, JUND, KCNT2, KDM2A, KLHL21, KPNA4, LATS2, LGI1, LGR4, LIN54, LMBR1, LRBA, LRRC20, LSM4, LSM7, LYL1, M6PR, MBD4, MBOAT7, MCL1, MCM4, MCU, MDGA1, MED15, MED26, MED4, METTL21A, METTL4, MGAT1, MIA2, MLNR, MRNIP, MROH6, MRPL16, MRPL57, MRPS28, MT1E, MT3, MYOF, NAA60, NANOS1, NAPRT, NATD1, NDUFAF1, NDUFC1, NDUFV2, NEMP1, NENF, NFYB, NINJ2, NLN, NME4, NOC3L, NPC2, NPM1, NT5C2, NUAK2, OPTN, OXA1L, PABPC4, PACSIN2, PATL1, PAXIP1, PCDH9, PCGF6, PDIA4, PER2, PI4KB, PICALM, PIEZO1, PIP4P1, PISD, PITPNC1, PJA2, PLA2G15, PLAA, PLAUR, PLEC, PLEKHA4, PLEKHJ1, POLG, PPAN-P2RY11, PPAT, PPIB, PRDM10, PRDM8, PRDX1, PRDX2, PRKCSH, PSMA1, PTPRK, PTRHD1, R3HDM4, RAB37, RAD17, RAET1G, RAF1, RARA, RASD1, RBM24, RCCD1, RET, RETSAT, RFX1, RGS10, RGS20, RGS3, RHEB, RHOA, RHPN2, RIPOR1, RND3, RNF166, RNF170, ROBO4, ROS1, RRAD, RRM2B, S1PR5, SAFB2, SBF2, SEC31A, SELENON, SELENOW, SERBP1, SERPINH1, SERTAD1, SF3B1, SH3BGRL3, SHISA2, SHQ1, SIRT7, SLC25A17, SLC25A31, SLC30A1, SLC37A2, SLC39A10, SLC7A5, SMAP2, SMNDC1, SNW1, SNX19, SPMIP10, SQSTM1, SRGAP3, SRP68, SRRT, SSR1, STING1, STPG2, SUGT1, SUMO2, TACC2, TAPBP, TASOR, TBC1D12, TCP1, TDP2, TFDP1, TGS1, THAP5, THYN1, TIA1, TICAM2, TIMM44, TLCD1, TLCD5, TMEM11, TMEM68, TOM1, TONSL, TPD52L2, TPT1, TRMT5, TRMT6, TUBB3, TUBGCP3, TUT1, UAP1, UPF3A, USP10, VAMP5, VCP, VCPKMT, VDAC1, VIPAS39, VPS29, WDFY1, WDR5B, WIPF2, WIZ, XRCC2, YY1AP1, ZBTB25, ZFP69, ZFR, ZFTA, ZKSCAN8, ZMIZ1, ZNF160, ZNF207, ZNF302, ZNF335, ZNF34, ZNF410, ZNF432, ZNF491, ZNF514, ZNF653, ZNF718, ZNF79, ZNF805, ZNF878, ZPR1

Column: 41467_2022_30105_MOESM4_ESM.xlsx-common_Pol2_peaks_WT-Unnamed_24
Caption: β3 can facilitate FAK autophosphorylation at tyrosine 397, which increases the catalytic activity of FAK**2**  Supplementary Data 2
Genes (378): ABCA4, ABCA7, ABR, ACAD8, ACOT13, ACTN1, ACTR3B, ADAMTS1, ADAMTSL4, ADAT1, ADM, AGPAT1, AHSA1, AKAP8L, AKR1A1, ANKRD17, APEH, APOA5, AQR, ARGLU1, ARHGEF12, ARHGEF3, ASB1, ATAD2, ATG4D, ATG9A, ATP11B, ATP1B3, ATR, AXIN1, BAG3, BAIAP2, BCKDHA, BCL2L12, BLOC1S6, C2orf69, CA14, CA5A, CAMK1, CAP2, CAT, CCDC174, CCDC69, CCL28, CCNF, CCNQ, CDADC1, CDC6, CDK10, CDT1, CENPO, CEP55, CEP95, CFAP68, CFH, CHMP4A, CHORDC1, CHSY3, CIAO2B, CKAP2, CLDND1, CLIP1, CMTM7, COMMD6, COPS3, COQ10B, COQ9, CPSF3, CRISPLD2, CRLF3, CSGALNACT2, CSNK1G1, CTNNA1, CTSV, CTU2, CXCR5, CYP20A1, DAG1, DAP3, DCAKD, DCBLD1, DECR2, DENND10, DGKH, DHRS11, DLX3, DNAJB1, DNAJC25-GNG10, DNAJC5, DPP10, DST, DTL, DUS2, DUSP5, DYRK2, DYRK3, ECSIT, EDC4, EED, EEF1D, EGFR, EI24, EIF4EBP2, ELAVL1, ELL2, ELOVL5, EMC2, ENO1, EPHB2, ERBIN, EXO5, EXOC1, FAM216A, FAM228B, FAM53C, FANCG, FBXW5, FGF5, FICD, FJX1, FLNC, FNDC3A, FTL, G3BP1, GADD45A, GALR2, GH1, GINS1, GLRX3, GOLGA3, GPATCH1, GPR107, GPR108, GRIK4, GRK4, GTF2A1, GTF3C6, HAUS4, HELLS, HES4, HEXB, HEYL, HGS, HMOX1, HNRNPF, HRH1, HSP90AA1, HSPA1A, HSPA4L, HSPA8, HSPH1, HTATIP2, HTR2A, ID3, ID4, IFRD2, IFT54, IFT74, IFT88, INSIG1, INTS6, IPO9, ISCA2, ISCU, ITCH, ITGB1, ITM2B, JRK, JUN, KCNG3, KDM2A, KISS1R, KLHDC8A, KLHL21, KPNA4, KYAT3, LIN54, LIN7C, LMNB1, LYL1, LYN, M6PR, MAFG, MAN2A1, MAP2K3, MBD4, MBOAT7, MCL1, MCM10, MCM4, MCM8, MCU, MED15, METTL21A, MGAT1, MIA2, MROH6, MRPL16, MRPL18, MRPL37, MRPL44, MRPL57, MRPS28, MSH2, MT1E, MT1X, MT2A, MTA2, MTFR1L, NAA15, NAA60, NAB2, NANOS1, NAT10, NDC80, NDUFS7, NDUFV2, NEK2, NENF, NFYB, NHERF1, NOCT, NOL11, NOM1, NPM1, NSFL1C, NT5C2, NTM, NUP155, NUP214, NUP85, OR10V1, OTUD6B, OXA1L, PAICS, PCCA, PCYOX1, PDIA4, PDLIM5, PEMT, PFDN4, PGPEP1, PI4KB, PICALM, PLAUR, PLEC, PLK4, PNP, POGLUT3, PPAN-P2RY11, PPIF, PPP1R15A, PPP1R37, PRDX1, PRELID3A, PRKAG2, PRKCSH, PRR14L, PSCA, PSMA1, PSMD11, PTGES3, PTPRK, RAD17, RAD9B, RAP1GDS1, RARA, RASAL3, RCCD1, RELT, RETSAT, RGS20, RGS3, RHBDD2, RHEB, RIMOC1, RIPOR1, RLN3, RNASEH2A, RND3, RNF170, RNF181, RNF6, ROBO4, RPGRIP1, RPL8, RPS3A, RPS7, RRM2B, RTF1, SAFB, SAMD12, SAP18, SEC31A, SELENOS, SELENOW, SERPINH1, SERTAD3, SF3A2, SH3BGRL3, SHQ1, SLC25A42, SLC31A1, SLC35E1, SLC35G1, SLC37A2, SLC38A6, SLC39A10, SLC4A9, SLC52A2, SLC7A6, SMIM7, SNRNP48, SOS2, SPIDR, SPINDOC, SPPL2B, SQSTM1, SRRD, SRRT, SSR1, SSR2, ST13, SUB1, SUGT1, SUMF2, TACC2, TAF5, TANGO6, TAPBP, TBC1D12, TBC1D9B, TCTA, TFDP1, THAP5, THBS1, THEM6, THUMPD3, TIAL1, TICAM2, TICRR, TLCD1, TMED2, TMEM11, TMEM40, TMEM68, TMPO, TNPO2, TOR3A, TUBB3, TUBB6, TUBGCP3, UAP1, UBE2D2, ULBP2, UPF3A, VASN, VDAC1, VPS11, WDHD1, WNK1, YES1, ZBTB1, ZBTB18, ZFAND3, ZFP69B, ZFTRAF1, ZNF181, ZNF2, ZNF335, ZNF410, ZNF415, ZNF440, ZNF460, ZNF718, ZNF79, ZNF841, ZNF844

Column: 41467_2022_30105_MOESM4_ESM.xlsx-common_Pol2_peaks_WT-Unnamed_31
Caption: β3 can facilitate FAK autophosphorylation at tyrosine 397, which increases the catalytic activity of FAK**2**  Supplementary Data 2
Genes (350): ABCA7, ABCB6, ABR, ABTB2, ACTN1, ADAMTS1, ADAMTSL4, ADAT1, ADM, AGPAT1, AHCTF1, AKAP8, AKAP8L, AKR1A1, ANKLE2, ANP32E, ANXA6, APEH, AQR, ARC, ARHGEF12, ARHGEF2, ASB1, ATAD2, ATG4D, ATOX1, ATP11B, ATP1B3, ATP5F1B, ATR, AXIN1, BAG3, BCL2L12, BLOC1S6, C11orf65, C2orf69, CAMK1, CAP2, CCDC174, CCNF, CCNQ, CDADC1, CDC6, CDK10, CEP55, CFAP68, CHERP, CHMP4A, CHORDC1, CHSY1, CHSY3, CKAP2, CLDND1, CLIP1, CMTM7, COMMD6, COQ10B, COX18, COX7A2L, CPLANE1, CRISPLD2, CRLF3, CRYL1, CSGALNACT2, CTNNA1, CXCR5, CYP1B1, CYP20A1, DAG1, DCAKD, DCBLD1, DECR2, DGKH, DHRS11, DLX3, DNAJB1, DNAJC25-GNG10, DNAJC5, DPP10, DST, DTL, DUS2, DUSP5, DYRK2, DYRK3, EDC4, EED, EEF1D, EFNB2, EGFR, EI24, EIF3A, EIF3E, EIF4EBP2, ELL2, ELOVL5, ENO1, ENOSF1, EPHB2, ERBIN, ESD, EXO5, EXOC1, EXT1, FAM216A, FAM228B, FAM53C, FBXW5, FBXW9, FGF5, FJX1, FKBP1A, FLCN, FLNC, FNDC3A, FNIP1, FTL, FZD8, GCH1, GCLM, GH1, GINS1, GLRX3, GPR107, GPR108, GRIK4, GRK4, GTF2A1, GTF2B, GTF3C6, HAUS4, HBEGF, HELLS, HES4, HEXB, HMGCS1, HMOX1, HNRNPC, HNRNPF, HRH1, HSP90AA1, HSPA4L, HSPA8, HSPH1, HTATIP2, HYOU1, ID3, ID4, IFRD2, INSIG1, INTS6, ISCU, ITCH, ITGB1, ITPRIP, JUN, KCNT2, KDM2A, KLHL21, KPNA4, LATS2, LGR4, LIN54, LMNB1, LSM4, LYL1, LYN, M6PR, MAN2A1, MAP2K3, MBD4, MBOAT7, MCL1, MCM10, MCM4, MCU, MED15, MED26, MED4, METTL21A, MGAT1, MIA2, MRNIP, MROH6, MRPL16, MRPL57, MRPS28, MSH2, MT1E, MT1X, MT2A, MTFR1L, NAA60, NAB2, NANOS1, NAPRT, NAT10, NDUFS7, NDUFV2, NENF, NFYB, NHERF1, NOC3L, NOCT, NOL11, NOM1, NPM1, NT5C2, NUAK2, NUP214, OXA1L, PABPC4, PACSIN2, PATL1, PCCA, PCDH9, PCGF6, PCYOX1, PDIA4, PDLIM5, PER2, PFDN4, PI4KB, PICALM, PIEZO1, PISD, PLAUR, PLEC, PLK4, PNP, POLG, PPAN-P2RY11, PPIB, PPIF, PPP1R15A, PPP1R37, PRDX1, PRELID3A, PRKCSH, PSMA1, PSMD11, PTPRK, R3HDM4, RAD17, RAF1, RAP1GDS1, RARA, RASD1, RCCD1, RELT, RETSAT, RGS10, RGS20, RGS3, RHBDD2, RHEB, RHPN2, RIMOC1, RIPOR1, RLN3, RNASEH2A, RND3, RNF170, RNF181, ROBO4, RPS3A, RPS7, RRAD, RRM2B, RTF1, SAP18, SEC31A, SELENOW, SERBP1, SERPINH1, SERTAD1, SH3BGRL3, SHISA2, SHQ1, SIRT7, SLC25A17, SLC25A42, SLC30A1, SLC35G1, SLC37A2, SLC39A10, SLC7A5, SLC7A6, SNRNP48, SNX19, SPIDR, SPINDOC, SQSTM1, SRP68, SRRT, SSR1, SUB1, SUGT1, SUMF2, SUMO2, TACC2, TAF5, TANGO6, TAPBP, TASOR, TFDP1, THAP5, THBS1, THUMPD3, TICAM2, TICRR, TIMM44, TLCD1, TMEM11, TMEM68, TONSL, TOR3A, TUBB3, TUBB6, TUBGCP3, TUT1, UAP1, UBE2D2, ULBP2, UPF3A, VASN, VCP, VCPKMT, VDAC1, WDFY1, WIZ, WNK1, XRCC2, ZBTB18, ZFAND3, ZFP69B, ZNF160, ZNF181, ZNF2, ZNF335, ZNF34, ZNF410, ZNF432, ZNF440, ZNF460, ZNF653, ZNF718, ZNF79, ZNF878, ZPR1
